Paper: PMC8149882
Source: Rummagene, which extracts columns of genes from supplementary tables. Genes are given as human symbols even where the study used another organism, and not in the table's order.

Column: 41531_2021_Article_189.nxml--Nearest_gene_to_SVA
Genes (7): PFDN4, OR14I1, NUPR2, HLA-A, KANSL1, RAD23B, CASP8
